Paper: PMC8670114
Source: Rummagene, which extracts columns of genes from supplementary tables. Genes are given as human symbols even where the study used another organism, and not in the table's order.

Column: 12985_2021_Article_1721.nxml--Target_gene
Caption: activating the immune-deficient pathway (IMD)-induced expression of antimicrobial peptides in response to Gram-negative bacteria [3**4**]  The down-regulated pathways focused in the discussion sectionCPA2CELA2PRSS1_2_3ATP1APRCPSLC36A, PATSLC46A1PNLIP, PLSCARB1SLC52A3, RFT2PGRPCASP8UGTDHRS4RDH12
Genes (13): SCARB1, RDH12, PNLIP, ABCC4, CASP8, DHRS4, GAPDH, SLC52A3, SLC46A1, SLC35A2, ABCA3, RPL13, PLA2G15

Column: 12985_2021_Article_1721.nxml--KEGG_gene_name
Genes (9): CPA2, PRCP, SCARB1, DHRS4, SLC35A2, CASP8, SLC46A1, RDH12, PGLYRP1
